Paper: PMC8206103
Gene lists read by software from the paper's tables and supplementary files (Rummagene). Names were converted to human gene symbols, whatever the organism studied; row order is not kept.

Column: 41598_2021_Article_92089.nxml--Gene_name
Caption: the P value was < 0.05, and a fold change in protein expression > **1**  An overview of 136 differentially expressed proteins identified in GBM cell linesAPOC3CCDC146MPZCRYABRNF7SCAMP5TAGLNWDR74TPM1SYNPOZNF793FTH1APOBALDH3A1COL8A1ATRNVIMNT5ECOL12A1NESDBN1EFHD2SSRP1FLNCMYH14PDE1CCIRBPJAM3SORBS2PTBP2CCDC124SLC44A1PGS1SCN4BSLC25A22NOLC1TAF15H1F0DCLK1AVENGSTA5AQP1MARCKSL1MYH9ACTN1MYO1CCAVIN1SPECC1ZFRDMDACTN4ABRAXAS2BCLAF1RPL30GRIA2NONOASS1LIMA1EFSTUBB2BARHGEF6SUB1RASSF4DTNAMFN1RALGAPA1HDGFL3AKAP2CAMK2DIQSEC1RPS19SRSF2PDZRN3RUFY1NGFRCALD1MYEF2ELMO1NUMBLMPRIPFAM110ANFIXPAK3HIST1H1CTUBB3KIAA0930CHTOPMETAP2IMPACTMAN2B2KIF16BGNAO1PDPRZEB2PCBP4SYNMNCLCPSF7DPYSL3CBX5RNF14SFPQRPS15AUBTFDVL1P1PHLDA3CELF2HNRNPA2B1ALYREFPHLDA1VPS53PKIGRHOAS100A6JMJD6MYDGFSDC1ZWILCHMVDIDH2ACAT2SLC39A10CLIC5MPC1PTGS1AKR1B10SCG2CA3S100A8SFSWAPCERS6CYP51A1PLA2G4AANXA8L1SASH1CCDC159
Genes (136): ABRAXAS2 ACAT2 ACTN1 ACTN4 AKR1B10 ALDH3A1 ALYREF ANXA8L1 APOB APOC3 AQP1 ARHGEF6 ASS1 ATRN AVEN BCLAF1 CA3 CALD1 CAMK2D CAVIN1 CBX5 CCDC124 CCDC146 CCDC159 CELF2 CERS6 CHTOP CIRBP CLIC5 COL12A1 COL8A1 CPSF7 CRYAB CYP51A1 DBN1 DCLK1 DMD DPYSL3 DTNA DVL1 EFHD2 EFS ELMO1 FAM110A FLNC FTH1 GNAO1 GRIA2 GSTA5 H1-0 H1-2 HDGFL3 HNRNPA2B1 IDH2 IMPACT IQSEC1 JAM3 JMJD6 KIAA0930 KIF16B LIMA1 MAN2B2 MARCKSL1 METAP2 MFN1 MPC1 MPRIP MPZ MVD MYDGF MYEF2 MYH14 MYH9 MYO1C NES NFIX NGFR NOLC1 NONO NT5E NUCLEOLIN NUMBL PAK3 PALM2AKAP2 PCBP4 PDE1C PDPR PDZRN3 PGS1 PHLDA1 PHLDA3 PKIG PLA2G4A PTBP2 PTGS1 RALGAPA1 RASSF4 RHOA RNF14 RNF7 RPL30 RPS15A RPS19 RUFY1 S100A6 S100A8 SASH1 SCAMP5 SCG2 SCN4B SDC1 SFPQ SFSWAP SLC25A22 SLC39A10 SLC44A1 SORBS2 SPECC1 SRSF2 SSRP1 SUB1 SYNM SYNPO TAF15 TAGLN TPM1 TUBB2B TUBB3 UBTF VIM VPS53 WDR74 ZEB2 ZFR ZNF793 ZWILCH
